Paper: PMC12892961
Gene lists read by software from the paper's tables and supplementary files (Rummagene). Names were converted to human gene symbols, whatever the organism studied; row order is not kept.

Column: mbio.03720-25-s0002.xlsx-Ribosomal_Genes-Unnamed_2
Genes (72): FAU RPL10 RPL11 RPL13 RPL13A RPL14 RPL15 RPL17 RPL18 RPL18A RPL19 RPL21 RPL22 RPL23 RPL23A RPL24 RPL26 RPL27 RPL27A RPL28 RPL29 RPL3 RPL30 RPL31 RPL32 RPL34 RPL35 RPL35A RPL36 RPL36A RPL37 RPL37A RPL38 RPL39 RPL4 RPL41 RPL5 RPL6 RPL7 RPL7A RPL8 RPL9 RPS10 RPS11 RPS12 RPS13 RPS14 RPS15 RPS15A RPS16 RPS17 RPS18 RPS19 RPS2 RPS20 RPS21 RPS23 RPS24 RPS25 RPS26 RPS27 RPS27A RPS28 RPS29 RPS3 RPS3A RPS4X RPS5 RPS6 RPS7 RPS8 RPSA
